Paper: PMC11311391
Gene lists read by software from the paper's tables and supplementary files (Rummagene). Names were converted to human gene symbols, whatever the organism studied; row order is not kept.

Column: cancers-16-02721.nxml-Table_2-Gene
Genes (21): APC, BRAF, BRCA2, EGFR, FGFR3, IKBKB, KIT, KRAS, MAP2K4, MET, MLH1, NF2, NOTCH1, PDGFRA, PIK3CA, PTEN, RET, RUNX1, SMAD4, TP53, VHL
